Paper: PMC11806518
Gene lists read by software from the paper's tables and supplementary files (Rummagene). Names were converted to human gene symbols, whatever the organism studied; row order is not kept.

Column: v1.xml-TABLE_2-Gene
Genes (9): ABCB1 ABCC2 ADORA2A DHFR MTHFR MTR PACSIN2 RPS6KC1 SOD2
